Source: Rummagene, which extracts columns of genes from supplementary tables. Genes are given as human symbols even where the study used another organism, and not in the table's order.

Genes (188): ABCB6, ABCB7, ABCG2, ACO1, ACO2, ALAD, ALAS1, ALAS2, ATP13A2, ATP6AP1, ATP6V0A1, ATP6V0A2, ATP6V0A4, ATP6V0B, ATP6V0C, ATP6V0D1, ATP6V0D2, ATP6V0E1, ATP6V0E2, ATP6V1A, ATP6V1B1, ATP6V1B2, ATP6V1C1, ATP6V1C2, ATP6V1D, ATP6V1E1, ATP6V1E2, ATP6V1F, ATP6V1G1, ATP6V1G2, ATP6V1G3, ATP6V1H, B2M, BCL2, BDH2, BLVRA, BLVRB, BMP2, BMP4, BMP6, BOLA3, CACNA1C, CACNA1G, CALR, CAND1, CD163, CIAO1, CIAO2A, CIAO2B, CIAO3, CIAPIN1, COX15, CP, CPOX, CUBN, CUL1, CYBRD1, DHCR7, ELAC1, EPAS1, EPO, EPOR, ERFE, EXOC6, FBXL5, FDX1, FDX2, FDXR, FECH, FLVCR1, FOLR1, FTH1, FTMT, FXN, GAST, GDF15, GFER, GLRX3, GLRX5, GSTP1, HAAO, HAMP, HAO1, HEPH, HEPHL1, HFE, HIF1A, HIF1AN, HJV, HMBS, HMOX1, HMOX2, HP, HPR, HPX, HSCB, HSPA9, IBA57, IDO1, IL6, IREB2, ISCA1, ISCA2, ISCU, ITLN1, KDM3A, LCN2, LRP1, LRP2, LRP3, LTF, LYRM4, MCOLN1, MELTF, MMS19, MON1A, MT-ATP6, MTF1, MYC, NCOA4, NDOR1, NDUFB11, NDUFV1, NEDD8, NFE2L1, NFS1, NFU1, NUBP1, NUBP2, NUBPL, PCBP1, PCBP2, PCBP3, PCBP4, PGRMC1, PGRMC2, PLEKHB2, PPOX, PRNP, PUS1, RFC1, RHOA, RPS27A, SCARA5, SDHB, SFXN1, SFXN2, SFXN3, SFXN4, SFXN5, SKP1, SLC11A1, SLC17A1, SLC19A2, SLC22A17, SLC25A28, SLC25A37, SLC25A38, SLC39A14, SLC39A8, SLC40A1, SLC46A1, SMAD1, SMAD4, SMAD5, SOD1, SRI, STEAP1, STEAP2, STEAP3, TCIRG1, TF, TFR2, TFRC, TMPRSS6, TNF, TRNT1, TRPC6, TSPO, TTYH1, TWSG1, UBA52, UBB, UBC, UGT1A4, UROD, UROS, YARS2
Column: Data_Sheet_1.docx-0-Gene
Caption: first time by Bianchi et al. (2020). These mutations were confirmed by Sanger sequencing (**Supplementary Figure 1**)  Click here for additional data file

Paper: PMC7655982
